Paper: PMC8760533
Source: Rummagene, which extracts columns of genes from supplementary tables. Genes are given as human symbols even where the study used another organism, and not in the table's order.

Column: OMCL2022-2776440.nxml--GeneSymbol
Caption: on the |log2 fold-change (FC)| > log25 and -log10 false discovery rate (FDR) >2. **Table 2**  Top 5 up-regulated and down-regulated DECsSNTB2ATP2A2FAM169ARPL27ASEMA4BPARPI2ZNF652ARL15SPG21
Genes (8): ARL15, RPL27A, SPG21, ZNF652, SEMA4B, FAM169A, SNTB2, ATP2A2
